Source: Rummagene, which extracts columns of genes from supplementary tables. Genes are given as human symbols even where the study used another organism, and not in the table's order.

Genes (5): CCDC13, DNAH6, CFAP52, CFAP299, CCDC180
Column: vdae226_suppl_supplementary_material.docx-4-Source_protein_1

Genes (8): KDM5B, CTNNA2, HORMAD1, SPAG9, BLTP2, DCAF12, CCDC110, SPAG6
Column: vdae226_suppl_supplementary_material.docx-6-Source_protein_1

Paper: PMC12080555
